Paper: PMC8507498
Source: Rummagene, which extracts columns of genes from supplementary tables. Genes are given as human symbols even where the study used another organism, and not in the table's order.

Column: Data_Sheet_2.xlsx-Table_S9-Table_S9_Association_of_TIMEscore_with_somatic_variant
Caption: (Wagner et al., 2012). The detailed clinical characteristics of observations enrolled are displayed in **Supplementary Table 1**  Click here for additional data file
Genes (127): CENPF, SEMA3E, NUP205, EEF1A1, CIC, PWWP3B, CHD9, DCDC1, MYOCD, TTN, AHNAK2, SMG1, SETD2, IL16, AOX1, SETBP1, ATN1, GRM8, SMARCA4, GABRB2, ZFHX3, NRK, GAS2L2, COL6A3, ABCA7, RIMBP2, CHD5, HEPHL1, ROS1, IGF1R, IDH1, MGAT4C, FAM135B, ADAMTS2, EIF4G3, FAT2, DNAH5, PTEN, USP20, HECW1, CACNA1D, LRFN5, CR2, TIAM2, RIMS2, RTTN, ZNF560, SCN10A, PRX, PLCE1, SIPA1L2, KDR, HCN1, KIF2B, LRP2, CDH17, ADGRV1, RB1, F8, TRPV5, PROKR2, ITSN1, MATN4, HIVEP1, CACNG3, ZFP42, FLG2, XDH, RGS12, TMEM132D, ADGRD1, RAD51AP2, ARHGEF16, NOTCH1, PTCHD4, ADAMTS15, ARHGEF6, FBN2, NF1, ADAMTS16, ADAM2, DRD5, SP100, A2M, DOCK2, TRPM6, IDH2, CYP4F3, LAMA1, EGFR, SCAND3, LAMA5, ABLIM3, FUBP1, DCC, CARD11, AMPD1, PCDH11Y, SLCO6A1, KEL, EPHA10, FLG, ARID1A, LY75, GABRA6, ZBTB20, POM121L12, MAP3K19, DNAH3, OCA2, MAP3K1, VPS50, DNAH11, DYNC2H1, BRAF, CRYBG2, LRRIQ1, PCDH11X, CDH9, ADAMTS12, DNAH2, RYR2, COL1A2, SCAF4, TUBA3C, OR52M1, PCDHA1
